Gene lists read by software from the paper's tables and supplementary files (Rummagene). Names were converted to human gene symbols, whatever the organism studied; row order is not kept.

Genes (61): ADAM15, ADAMTS4, ADGRF5, AFM, AMBP, APOB, APOC2, APOD, APOE, ARSG, B2M, BTD, C2, CD5L, CDH1, CFB, CLEC3B, COL6A1, COLEC11, CRISP3, CSF1, CTRB2, CXCL16, DEFB1, DPP3, ECM1, EFEMP1, EFNA1, ENAM, FAM3C, GSN, HPX, HRG, ICAM1, IGFBP4, IL1R2, ITIH4, KRT7, LECT2, MGP, NHERF1, P4HA1, PCSK9, PEAR1, PGLYRP1, PLA2G7, PRTN3, PSMA7, PTN, RCN3, S100A9, SBSN, SERPINA5, SERPINC1, SLC3A2, TAGLN2, TIMP1, TIMP2, VCAM1, VSIG4, VWF
Column: elife-97830-fig5-data1.xlsx-22h_LOW_SE_-_LOW_CON-Gene_ID

Genes (828): A1BG, A2M, ABI3BP, ACAN, ACAT2, ACE, ACO1, ACP5, ACTN4, ACTR2, ACTR3, ACY1, ADAM12, ADAM15, ADAMDEC1, ADAMTS1, ADAMTS12, ADAMTS13, ADAMTS2, ADAMTS4, ADAMTSL2, ADAMTSL4, ADGRE5, ADGRF5, ADGRG2, ADGRG6, ADGRL4, ADH5, ADIPOQ, ADIRF, AFM, AFP, AGA, AGRN, AGT, AHCY, AHSG, AHSP, AKR1A1, AKR1B1, ALAD, ALB, ALCAM, ALDH1A1, ALDH9A1, ALDOA, ALDOB, ALPL, AMBN, AMBP, ANGPTL3, ANGPTL4, ANGPTL6, ANGPTL8, ANK1, ANPEP, ANTXR1, ANXA1, ANXA2, APCS, APEH, APIP, APLP1, APMAP, APOA1, APOA2, APOA4, APOB, APOC2, APOC3, APOD, APOE, APOF, APOH, APOM, APP, ARHGDIA, ARMH4, ARPC1B, ARPC2, ARPC4, ARSG, ART3, ASPN, ASRGL1, ATP6AP1, ATP6V1B2, AXL, AZGP1, B2M, B3GNT2, B3GNT7, B4GALT1, B4GAT1, BASP1, BCAM, BCAT2, BDH2, BHMT, BLMH, BLVRB, BOC, BPGM, BPIFA1, BSG, BTD, C1QA, C1QB, C1QC, C1QTNF3, C2, C3, C4A, C4BPA, C4BPB, C5, C6, C7, C8A, C8B, C8G, C9, CA1, CA2, CACNA2D1, CADM1, CALR, CAP1, CAPN1, CAPN2, CAPNS1, CAT, CCDC80, CCER2, CCL14, CCL16, CCL2, CCN2, CCN3, CD109, CD14, CD248, CD276, CD300LG, CD44, CD55, CD59, CD5L, CD86, CD93, CDC42, CDH1, CDH11, CDH13, CDH15, CDH16, CDH17, CDH2, CDH3, CDH5, CDH6, CDON, CDSN, CEL, CFAP99, CFB, CFD, CFH, CFI, CFL1, CFP, CGREF1, CHAD, CHGA, CHGB, CHI3L1, CHL1, CHRDL1, CHRDL2, CHST3, CILP, CILP2, CKM, CLCA1, CLEC11A, CLEC14A, CLEC3B, CLIC1, CLSTN1, CLU, CNDP2, CNMD, CNTFR, CNTN1, CNTN3, CNTN4, COCH, COL10A1, COL11A1, COL11A2, COL12A1, COL14A1, COL15A1, COL16A1, COL18A1, COL1A1, COL1A2, COL21A1, COL2A1, COL3A1, COL4A2, COL5A1, COL5A2, COL5A3, COL6A1, COL6A2, COL6A3, COL6A6, COL9A1, COL9A2, COL9A3, COLEC10, COLEC11, COLEC12, COMP, CORO1A, CP, CPB2, CPN1, CPN2, CPS1, CREG1, CRISP3, CRK, CRNN, CRP, CRTAC1, CRYAB, CRYZ, CSF1, CSF1R, CSF3, CSPG4, CST3, CST6, CTHRC1, CTRB2, CTSA, CTSB, CTSC, CTSD, CTSL, CTSZ, CUTA, CXCL16, CXCL9, CYB5A, CYCS, CYTL1, DAG1, DBI, DCN, DDAH1, DDAH2, DEFB1, DKK3, DLD, DLK1, DMBT1, DMKN, DMTN, DNAH5, DPEP2, DPP3, DPP4, DPT, DPYS, DSC1, DSC2, DSG2, DSPP, ECM1, EEF1A1, EEF1D, EEF1G, EEF2, EFEMP1, EFEMP2, EFNA1, EFNB1, EGFR, EHD3, ELANE, ELN, EMILIN2, EMILIN3, ENAM, ENO1, ENPP2, EPB42, EPHA4, EPHB4, ERAP1, ESAM, EXT1, EXT2, EXTL2, EZR, F10, F11, F12, F13A1, F13B, F2, F5, F7, F8, F9, FABP5, FAH, FAM3C, FAP, FBLN1, FBLN2, FBLN5, FBLN7, FBN1, FBN2, FBP1, FCGBP, FCN1, FCN2, FERMT3, FETUB, FGA, FGB, FGF21, FGFR1, FGG, FGL1, FGL2, FKBP1A, FLNA, FLT4, FMOD, FN1, FNDC1, FOLR1, FSCN1, FSTL1, FSTL3, FUCA2, GALNT10, GALNT5, GALNT7, GANAB, GAPDH, GAS6, GC, GDF2, GDI1, GDI2, GFRA2, GGT1, GLIPR2, GLO1, GNAS, GNPDA2, GNPTG, GOLIM4, GOLM1, GOLM2, GOT2, GP1BA, GPC1, GPI, GPLD1, GPX1, GPX3, GRHPR, GRN, GSN, GSS, GSTO1, GUSB, H6PD, HABP2, HAMP, HAPLN1, HBB, HEBP1, HGFAC, HINT1, HMCN2, HMOX1, HNRNPK, HP, HPRT1, HPX, HRG, HSP90AA1, HSP90AB1, HSP90B1, HSPA1A, HSPA5, HSPA8, HSPB1, HSPD1, HSPE1, HSPG2, HYOU1, IBSP, ICAM1, ICAM2, ICOSLG, IDH1, IDS, IFI30, IGDCC4, IGF1, IGF2, IGF2R, IGFBP1, IGFBP2, IGFBP3, IGFBP4, IGFBP5, IGFBP6, IGFBP7, IGSF1, IL18BP, IL1R2, IL1RAP, IL1RN, IL6ST, ILF3, IMPA1, ISLR, ISYNA1, ITGA2, ITGA5, ITGB1, ITIH1, ITIH2, ITIH3, ITIH4, ITIH5, IVL, JCHAIN, KAZALD1, KCTD12, KIT, KLKB1, KNG1, KPNB1, KRT1, KRT10, KRT14, KRT18, KRT2, KRT3, KRT5, KRT7, KRT75, KRT77, KRTDAP, LALBA, LAMA2, LAMB1, LAMC1, LAMP1, LAP3, LBP, LCAT, LCN2, LCP1, LDHA, LDHB, LDLR, LECT2, LFNG, LGALS1, LGALS3, LGALS3BP, LGMN, LIPG, LMAN1, LMAN2, LOX, LOXL1, LPL, LRRFIP1, LSAMP, LTA4H, LTBP1, LTBP2, LTBP4, LTF, LUM, LY6D, LY6G6C, LYPD3, LYVE1, MADCAM1, MAN1C1, MAN2A1, MAN2B1, MARCKS, MASP1, MASP2, MB, MCAM, MDH1, MDK, ME1, MEGF10, MEGF6, MEGF8, MEP1B, MERTK, MET, MFAP2, MFAP4, MFAP5, MGAM, MGAT1, MGAT2, MGP, MIF, MMP2, MMP9, MMRN1, MMRN2, MPZL1, MRC1, MRC2, MSMB, MSN, MST1, MSTN, MUC4, MXRA8, MYL1, MYOC, NBL1, NCAM1, NCAM2, NECTIN1, NECTIN2, NELL2, NENF, NEO1, NHERF1, NID1, NID2, NME2, NOTCH1, NOTCH2, NOTCH3, NPC2, NQO2, NRCAM, NRP1, NRP2, NTRK2, NTRK3, NUCB1, OAF, OGN, OIT3, OLFM1, OLFM2, OLFML2B, OLFML3, OMD, ORM1, OSMR, OTC, P4HA1, P4HB, PAGE4, PAM, PAPLN, PARK7, PCDH1, PCDH12, PCDH18, PCDHGA4, PCMT1, PCOLCE, PCSK1N, PCSK9, PDGFRA, PDGFRB, PDIA3, PDIA4, PEAR1, PEBP1, PECAM1, PEPD, PFN1, PGAM1, PGD, PGK1, PGLS, PGLYRP1, PGLYRP2, PGM1, PGM2, PHGDH, PHYKPL, PI16, PIGR, PIK3IP1, PKD1, PKM, PLA1A, PLA2G7, PLD3, PLG, PLIN5, PLOD1, PLOD3, PLTP, PLVAP, PLXDC1, PLXDC2, PLXNB1, PLXND1, PODXL, POFUT2, PON1, POSTN, PPBP, PPIA, PPIB, PPIC, PPM1F, PRDX1, PRDX2, PRDX3, PRDX4, PRDX6, PRG4, PRKCSH, PROC, PROCR, PROS1, PRTN3, PSAP, PSAT1, PSMA1, PSMA2, PSMA3, PSMA4, PSMA5, PSMA6, PSMA7, PSMB1, PSMB4, PSMB6, PSMB7, PTGDS, PTK7, PTN, PTPRF, PTPRG, PTPRJ, PTPRM, PTPRS, PTPRZ1, PTS, PTX3, PXDN, PYGL, PZP, QDPR, QSOX1, QSOX2, RAN, RANBP1, RBP4, RCN1, RCN3, RECK, REG3G, RELN, RETN, RGN, RIDA, RNASE4, RNH1, ROBO1, ROBO4, RPIA, RTN4RL2, S100A11, S100A12, S100A9, S100G, SAA4, SBSN, SCG3, SCIN, SCRG1, SDF4, SEL1L3, SELENBP1, SELENOP, SELL, SELP, SEMA4B, SEMA6D, SEMA7A, SERPINA1, SERPINA11, SERPINA5, SERPINA7, SERPINB1, SERPINB12, SERPINC1, SERPIND1, SERPINE1, SERPINF1, SERPINF2, SERPING1, SFTPD, SGSH, SH3BGRL3, SLC38A10, SLC3A2, SLC4A1, SLPI, SMPD1, SNCG, SOD1, SOD3, SORD, SORT1, SPARC, SPARCL1, SPINK1, SPINK4, SPINK5, SPINK9, SPON1, SPP1, SPP2, SPTA1, SPTB, SRGN, ST13, STAB1, STC2, STOM, SUMF1, SUSD5, SVEP1, TAGLN, TAGLN2, TALDO1, TCN1, TEK, TF, TFF3, TFG, TFRC, TG, TGFBI, TGFBR3, THBS1, THBS3, THBS4, THSD1, THY1, TIE1, TIMD4, TIMP1, TIMP2, TIMP3, TKFC, TKT, TLN1, TMEM132A, TMEM132C, TMSB10, TNC, TNFRSF1A, TNFRSF21, TNXB, TPI1, TPM4, TPP1, TREML1, TSTD1, TTR, TUBA1B, TUBB1, TWSG1, TXN, TXNDC17, UBE2NL, UBE2V1, UCMA, UGP2, VASN, VASP, VAT1, VCAM1, VCAN, VCL, VCP, VIM, VMO1, VNN1, VSIG4, VTN, VWCE, VWF, WARS1, WDR1, WFDC2, WFIKKN2, YWHAB, YWHAG, YWHAH, YWHAQ, YWHAZ
Column: elife-97830-supp4.xlsx-12h-Unnamed_27

Genes (832): A1BG, A2M, ABI3BP, ACAN, ACAT2, ACE, ACO1, ACP5, ACTN4, ACTR2, ACTR3, ACY1, ADAM12, ADAM15, ADAMDEC1, ADAMTS1, ADAMTS12, ADAMTS13, ADAMTS2, ADAMTS4, ADAMTSL2, ADAMTSL4, ADGRA2, ADGRE5, ADGRF5, ADGRG2, ADGRG6, ADGRL4, ADH5, ADIPOQ, ADIRF, AFM, AFP, AGA, AGRN, AGT, AHCY, AHSG, AHSP, AKR1A1, AKR1B1, ALAD, ALB, ALCAM, ALDH1A1, ALDH9A1, ALDOA, ALDOB, ALPL, AMBN, AMBP, ANGPTL3, ANGPTL4, ANGPTL6, ANGPTL8, ANK1, ANPEP, ANTXR1, ANXA1, ANXA2, APCS, APEH, APIP, APLP1, APMAP, APOA1, APOA2, APOA4, APOB, APOC2, APOC3, APOD, APOE, APOF, APOH, APOM, APP, ARHGDIA, ARMH4, ARPC1B, ARPC2, ARPC4, ARSG, ART3, ASPN, ASRGL1, ATP6AP1, ATP6V1B2, AXL, AZGP1, B2M, B3GNT2, B3GNT7, B4GALT1, B4GAT1, BASP1, BCAM, BCAT2, BDH2, BHMT, BLMH, BLVRB, BOC, BPGM, BPIFA1, BSG, BTD, C1QA, C1QB, C1QC, C1QTNF3, C2, C3, C4A, C4BPA, C4BPB, C5, C6, C7, C8A, C8B, C8G, C9, CA1, CA2, CACNA2D1, CADM1, CALR, CAP1, CAPN1, CAPN2, CAPNS1, CAT, CCDC80, CCER2, CCL14, CCL16, CCL2, CCN2, CCN3, CD109, CD14, CD248, CD276, CD300LG, CD44, CD55, CD59, CD5L, CD86, CD93, CDC42, CDH1, CDH11, CDH13, CDH15, CDH16, CDH17, CDH2, CDH3, CDH5, CDH6, CDON, CDSN, CEL, CFAP99, CFB, CFD, CFH, CFI, CFL1, CFP, CGREF1, CHAD, CHGA, CHGB, CHI3L1, CHL1, CHRDL1, CHRDL2, CHST3, CILP, CILP2, CKM, CLCA1, CLEC11A, CLEC14A, CLEC3B, CLIC1, CLSTN1, CLU, CNDP2, CNMD, CNTFR, CNTN1, CNTN3, CNTN4, COCH, COL10A1, COL11A1, COL11A2, COL12A1, COL14A1, COL15A1, COL16A1, COL18A1, COL1A1, COL1A2, COL21A1, COL2A1, COL3A1, COL4A2, COL5A1, COL5A2, COL5A3, COL6A1, COL6A2, COL6A3, COL6A6, COL9A1, COL9A2, COL9A3, COLEC10, COLEC11, COLEC12, COMP, CORO1A, CP, CPB2, CPN1, CPN2, CPS1, CREG1, CRISP3, CRK, CRNN, CRP, CRTAC1, CRYAB, CRYZ, CSF1, CSF1R, CSF3, CSPG4, CST3, CST6, CTHRC1, CTRB2, CTSA, CTSB, CTSC, CTSD, CTSL, CTSZ, CUTA, CXCL16, CXCL9, CYB5A, CYCS, CYTL1, DAG1, DBI, DCN, DDAH1, DDAH2, DEFB1, DKK3, DLD, DLK1, DMBT1, DMKN, DMTN, DNAH5, DPEP2, DPP3, DPP4, DPT, DPYS, DSC1, DSC2, DSG2, DSPP, ECM1, EEF1A1, EEF1D, EEF1G, EEF2, EFEMP1, EFEMP2, EFNA1, EFNB1, EGFR, EHD3, ELANE, ELN, EMILIN2, EMILIN3, ENAM, ENO1, ENPP2, EPB42, EPHA4, EPHB4, ERAP1, ESAM, EXT1, EXT2, EXTL2, EZR, F10, F11, F12, F13A1, F13B, F2, F5, F7, F8, F9, FABP5, FAH, FAM3C, FAP, FBLN1, FBLN2, FBLN5, FBLN7, FBN1, FBN2, FBP1, FCGBP, FCN1, FCN2, FERMT3, FETUB, FGA, FGB, FGF21, FGFR1, FGG, FGL1, FGL2, FKBP1A, FLNA, FLT4, FMOD, FN1, FNDC1, FOLR1, FSCN1, FSTL1, FSTL3, FUCA2, GALNT10, GALNT5, GALNT7, GANAB, GAPDH, GAS6, GC, GDF2, GDI1, GDI2, GFRA2, GGT1, GLIPR2, GLO1, GNAS, GNPDA2, GNPTG, GOLIM4, GOLM1, GOLM2, GOT2, GP1BA, GPC1, GPI, GPLD1, GPX1, GPX3, GRHPR, GRN, GSN, GSS, GSTO1, GUSB, H6PD, HABP2, HAPLN1, HBB, HEBP1, HGFAC, HINT1, HMCN2, HMOX1, HNRNPK, HP, HPRT1, HPX, HRG, HSP90AA1, HSP90AB1, HSP90B1, HSPA1A, HSPA5, HSPA8, HSPB1, HSPD1, HSPE1, HSPG2, HYOU1, IBSP, ICAM1, ICAM2, ICOSLG, IDH1, IDS, IFI30, IGDCC4, IGF1, IGF2, IGF2R, IGFBP1, IGFBP2, IGFBP3, IGFBP4, IGFBP5, IGFBP6, IGFBP7, IGSF1, IL18BP, IL1R2, IL1RAP, IL1RN, IL6ST, ILF3, IMPA1, ISLR, ISYNA1, ITGA2, ITGA5, ITGB1, ITIH1, ITIH2, ITIH3, ITIH4, ITIH5, IVL, JAG1, JCHAIN, KAZALD1, KCTD12, KIT, KLKB1, KNG1, KPNB1, KRT1, KRT10, KRT14, KRT18, KRT2, KRT3, KRT5, KRT7, KRT75, KRT77, KRTDAP, LALBA, LAMA2, LAMB1, LAMC1, LAMP1, LAP3, LBP, LCAT, LCN15, LCN2, LCP1, LDHA, LDHB, LDLR, LECT2, LFNG, LGALS1, LGALS3, LGALS3BP, LGMN, LIPC, LIPG, LMAN1, LMAN2, LOX, LOXL1, LPL, LRRFIP1, LSAMP, LTA4H, LTBP1, LTBP2, LTBP4, LTF, LUM, LY6D, LY6G6C, LYPD3, LYVE1, MADCAM1, MAN1C1, MAN2A1, MAN2B1, MARCKS, MASP1, MASP2, MB, MCAM, MDH1, MDK, ME1, MEGF10, MEGF6, MEGF8, MEP1B, MERTK, MET, MFAP2, MFAP4, MFAP5, MGAM, MGAT1, MGAT2, MGP, MIF, MMP2, MMP9, MMRN1, MMRN2, MPZL1, MRC1, MRC2, MSMB, MSN, MST1, MSTN, MUC4, MXRA8, MYL1, MYL6, MYOC, NBL1, NCAM1, NCAM2, NECTIN1, NECTIN2, NELL2, NENF, NEO1, NHERF1, NID1, NID2, NME2, NOTCH1, NOTCH2, NOTCH3, NPC2, NQO2, NRCAM, NRP1, NRP2, NTRK2, NTRK3, NUCB1, OAF, OGN, OIT3, OLFM1, OLFM2, OLFML2B, OLFML3, OMD, ORM1, OSMR, OTC, P4HA1, P4HB, PAM, PAPLN, PARK7, PCDH1, PCDH12, PCDH18, PCDHGA4, PCMT1, PCOLCE, PCSK1N, PCSK9, PDGFRA, PDGFRB, PDIA3, PDIA4, PEAR1, PEBP1, PECAM1, PEPD, PFN1, PGAM1, PGD, PGK1, PGLS, PGLYRP1, PGLYRP2, PGM1, PGM2, PHGDH, PHYKPL, PI16, PIK3IP1, PKD1, PKM, PLA1A, PLA2G7, PLD3, PLG, PLIN5, PLOD1, PLOD3, PLTP, PLVAP, PLXDC1, PLXDC2, PLXNB1, PLXND1, PODXL, POFUT2, PON1, POSTN, PPBP, PPIA, PPIB, PPIC, PPM1F, PRDX1, PRDX2, PRDX3, PRDX4, PRDX6, PRG4, PRKCSH, PROC, PROCR, PROS1, PRTN3, PSAP, PSAT1, PSMA1, PSMA2, PSMA3, PSMA4, PSMA5, PSMA6, PSMA7, PSMB1, PSMB4, PSMB6, PSMB7, PTGDS, PTK7, PTN, PTPRF, PTPRG, PTPRJ, PTPRM, PTPRS, PTPRZ1, PTS, PTX3, PXDN, PYGL, PZP, QDPR, QSOX1, QSOX2, RAN, RANBP1, RBP4, RCN1, RCN3, RECK, REG3G, RELN, RETN, RGN, RIDA, RNASE4, RNH1, ROBO1, ROBO4, RPIA, RTN4RL2, S100A11, S100A12, S100A9, S100G, SAA4, SBSN, SCG3, SCIN, SCRG1, SDC4, SDF4, SEL1L3, SELENBP1, SELENOP, SELL, SELP, SEMA4B, SEMA6D, SEMA7A, SERPINA1, SERPINA11, SERPINA5, SERPINA7, SERPINB1, SERPINB12, SERPINC1, SERPIND1, SERPINE1, SERPINF1, SERPINF2, SERPING1, SFTPD, SGSH, SH3BGRL3, SLC38A10, SLC3A2, SLC4A1, SLPI, SMPD1, SNCG, SOD1, SOD3, SORD, SORT1, SPARC, SPARCL1, SPINK1, SPINK4, SPINK5, SPINK9, SPON1, SPP1, SPP2, SPTA1, SPTB, SRGN, ST13, STAB1, STC2, STOM, SUMF1, SUSD5, SVEP1, TAGLN, TAGLN2, TALDO1, TCN1, TEK, TF, TFF3, TFG, TFRC, TG, TGFBI, TGFBR3, THBS1, THBS3, THBS4, THSD1, THY1, TIE1, TIMD4, TIMP1, TIMP2, TIMP3, TKFC, TKT, TLN1, TMEM132A, TMEM132C, TMSB10, TNC, TNFRSF1A, TNFRSF21, TNN, TNXB, TPI1, TPM4, TPP1, TREML1, TSTD1, TTR, TUBA1B, TUBB1, TWSG1, TXN, TXNDC17, UBE2NL, UBE2V1, UCMA, UGP2, VASN, VASP, VAT1, VCAM1, VCAN, VCL, VCP, VIM, VMO1, VNN1, VSIG4, VTN, VWCE, VWF, WARS1, WDR1, WFDC2, WFIKKN2, YWHAB, YWHAG, YWHAH, YWHAQ, YWHAZ
Column: elife-97830-supp4.xlsx-22h-Unnamed_27

Genes (851): A1BG, A2M, ABI3BP, ACAN, ACAT2, ACE, ACO1, ACP5, ACTC1, ACTG1, ACTN4, ACTR2, ACTR3, ACY1, ADAM12, ADAM15, ADAMDEC1, ADAMTS1, ADAMTS12, ADAMTS13, ADAMTS2, ADAMTS4, ADAMTSL2, ADAMTSL4, ADGRE5, ADGRF5, ADGRG2, ADGRG6, ADGRL4, ADH5, ADIPOQ, ADIRF, AFM, AFP, AGA, AGRN, AGT, AHCY, AHSG, AHSP, AKR1A1, AKR1B1, ALAD, ALB, ALCAM, ALDH1A1, ALDH9A1, ALDOA, ALDOB, ALPL, AMBN, AMBP, ANG, ANGPTL3, ANGPTL4, ANGPTL6, ANGPTL8, ANK1, ANPEP, ANTXR1, ANXA1, ANXA2, APCS, APEH, APIP, APLP1, APMAP, APOA1, APOA2, APOA4, APOB, APOC2, APOC3, APOD, APOE, APOF, APOH, APOM, APP, ARF1, ARHGDIA, ARMH4, ARPC1B, ARPC2, ARPC4, ARSG, ART3, ASPN, ASRGL1, ATP6AP1, ATP6V1B2, AXL, AZGP1, B2M, B3GNT2, B3GNT7, B4GALT1, B4GAT1, BASP1, BCAM, BCAT2, BDH2, BHMT, BLMH, BLVRB, BOC, BPGM, BPIFA1, BSG, BTD, C1QA, C1QB, C1QC, C1QTNF3, C2, C3, C4A, C4BPA, C4BPB, C5, C6, C7, C8A, C8B, C8G, C9, CA1, CA2, CACNA2D1, CADM1, CALM3, CALR, CAP1, CAPN1, CAPN2, CAPNS1, CAPZA2, CAT, CCDC80, CCER2, CCL14, CCL16, CCL2, CCN2, CCN3, CD109, CD14, CD248, CD276, CD300LG, CD44, CD55, CD59, CD5L, CD86, CD93, CDC42, CDH1, CDH11, CDH13, CDH15, CDH16, CDH17, CDH2, CDH3, CDH5, CDH6, CDON, CDSN, CEL, CFAP99, CFB, CFD, CFH, CFI, CFL1, CFP, CGREF1, CHAD, CHGA, CHGB, CHI3L1, CHL1, CHRDL1, CHRDL2, CHST3, CILP, CILP2, CKM, CLCA1, CLEC11A, CLEC14A, CLEC3B, CLIC1, CLSTN1, CLU, CNDP2, CNMD, CNTFR, CNTN1, CNTN3, CNTN4, COCH, COL10A1, COL11A1, COL11A2, COL12A1, COL14A1, COL15A1, COL16A1, COL18A1, COL1A1, COL1A2, COL21A1, COL2A1, COL3A1, COL4A2, COL5A1, COL5A2, COL5A3, COL6A1, COL6A2, COL6A3, COL6A6, COL9A1, COL9A2, COL9A3, COLEC10, COLEC11, COLEC12, COMP, CORO1A, CP, CPB2, CPN1, CPN2, CPS1, CREG1, CRISP3, CRK, CRNN, CRP, CRTAC1, CRYAB, CRYZ, CSF1, CSF1R, CSF3, CSPG4, CST3, CST6, CTHRC1, CTRB2, CTSA, CTSB, CTSC, CTSD, CTSL, CTSZ, CUTA, CXCL16, CXCL9, CYB5A, CYCS, CYTL1, DAG1, DBI, DCN, DDAH1, DDAH2, DEFB1, DKK3, DLD, DLK1, DMBT1, DMKN, DMTN, DNAH5, DPEP2, DPP3, DPP4, DPT, DPYS, DSC1, DSC2, DSG2, DSPP, DYNLL2, ECM1, EEF1A1, EEF1D, EEF1G, EEF2, EFEMP1, EFEMP2, EFNA1, EFNB1, EGFR, EHD3, EIF5A, ELANE, ELN, EMILIN2, EMILIN3, ENAM, ENO1, ENPP2, EPB42, EPHA4, EPHB4, ERAP1, ESAM, EXT1, EXT2, EXTL2, EZR, F10, F11, F12, F13A1, F13B, F2, F5, F7, F8, F9, FABP5, FAH, FAM3C, FAP, FBLN1, FBLN2, FBLN5, FBLN7, FBN1, FBN2, FBP1, FCGBP, FCGR3A, FCN1, FCN2, FERMT3, FETUB, FGA, FGB, FGF21, FGFR1, FGG, FGL1, FGL2, FKBP1A, FLNA, FLT4, FMOD, FN1, FNDC1, FOLR1, FSCN1, FSTL1, FSTL3, FUCA2, GALNT10, GALNT5, GALNT7, GANAB, GAPDH, GAS6, GC, GDF2, GDI1, GDI2, GFRA2, GGT1, GK, GLIPR2, GLO1, GNAS, GNPDA2, GNPTG, GOLIM4, GOLM1, GOLM2, GOT2, GP1BA, GPC1, GPI, GPLD1, GPX1, GPX3, GRHPR, GRN, GSN, GSS, GSTO1, GSTP1, GUSB, H2AJ, H6PD, HABP2, HAMP, HAPLN1, HBB, HBZ, HEBP1, HGFAC, HINT1, HMCN2, HMOX1, HNRNPK, HP, HPRT1, HPX, HRG, HSP90AA1, HSP90AB1, HSP90B1, HSPA1A, HSPA5, HSPA8, HSPB1, HSPD1, HSPE1, HSPG2, HYOU1, IBSP, ICAM1, ICAM2, ICOSLG, IDH1, IDS, IFI30, IGDCC4, IGF1, IGF2, IGF2R, IGFBP1, IGFBP2, IGFBP3, IGFBP4, IGFBP5, IGFBP6, IGFBP7, IGSF1, IL18BP, IL1R2, IL1RAP, IL1RN, IL6ST, ILF3, IMPA1, ISLR, ISYNA1, ITGA2, ITGA5, ITGB1, ITGB3, ITIH1, ITIH2, ITIH3, ITIH4, ITIH5, IVL, JCHAIN, JUP, KAZALD1, KCTD12, KIT, KLKB1, KNG1, KPNB1, KRT1, KRT10, KRT14, KRT18, KRT2, KRT3, KRT5, KRT7, KRT75, KRT77, KRTDAP, LALBA, LAMA2, LAMB1, LAMC1, LAMP1, LAP3, LBP, LCAT, LCN2, LCP1, LDHA, LDHB, LDLR, LECT2, LFNG, LGALS1, LGALS3, LGALS3BP, LGMN, LIPG, LMAN1, LMAN2, LOX, LOXL1, LPL, LRRFIP1, LSAMP, LTA4H, LTBP1, LTBP2, LTBP4, LTF, LUM, LY6D, LY6G6C, LYPD3, LYVE1, MADCAM1, MAN1C1, MAN2A1, MAN2B1, MARCKS, MASP1, MASP2, MB, MCAM, MDH1, MDK, ME1, MEGF10, MEGF6, MEGF8, MEP1B, MERTK, MET, MFAP2, MFAP4, MFAP5, MGAM, MGAT1, MGAT2, MGP, MIF, MMP2, MMP9, MMRN1, MMRN2, MPZL1, MRC1, MRC2, MSMB, MSN, MST1, MSTN, MUC4, MXRA8, MYH11, MYL1, MYOC, NBL1, NCAM1, NCAM2, NECTIN1, NECTIN2, NELL2, NENF, NEO1, NHERF1, NID1, NID2, NME2, NOTCH1, NOTCH2, NOTCH3, NPC2, NPPB, NQO2, NRCAM, NRP1, NRP2, NTRK2, NTRK3, NUCB1, OAF, OGN, OIT3, OLFM1, OLFM2, OLFML2B, OLFML3, OMD, ORM1, OSMR, OTC, P4HA1, P4HB, PAGE4, PAM, PAPLN, PARK7, PCBP3, PCDH1, PCDH12, PCDH18, PCDHGA4, PCMT1, PCOLCE, PCSK1N, PCSK9, PDGFRA, PDGFRB, PDIA3, PDIA4, PEAR1, PEBP1, PECAM1, PEPD, PFN1, PGAM1, PGD, PGK1, PGLS, PGLYRP1, PGLYRP2, PGM1, PGM2, PHGDH, PHYKPL, PI16, PIGR, PIK3IP1, PKD1, PKM, PLA1A, PLA2G7, PLD3, PLG, PLIN5, PLOD1, PLOD3, PLTP, PLVAP, PLXDC1, PLXDC2, PLXNB1, PLXND1, PODXL, POFUT2, PON1, POSTN, PPBP, PPIA, PPIB, PPIC, PPM1F, PRDX1, PRDX2, PRDX3, PRDX4, PRDX6, PRG4, PRKCSH, PROC, PROCR, PROS1, PRTN3, PSAP, PSAT1, PSMA1, PSMA2, PSMA3, PSMA4, PSMA5, PSMA6, PSMA7, PSMB1, PSMB4, PSMB6, PSMB7, PTGDS, PTK7, PTN, PTPRF, PTPRG, PTPRJ, PTPRM, PTPRS, PTPRZ1, PTS, PTX3, PXDN, PYGL, PZP, QDPR, QSOX1, QSOX2, RAC3, RAN, RANBP1, RBP4, RCN1, RCN3, RECK, REG3G, RELN, RETN, RGN, RIDA, RNASE4, RNH1, ROBO1, ROBO4, RPIA, RTN4RL2, S100A11, S100A12, S100A9, S100G, SAA4, SBSN, SCG3, SCIN, SCRG1, SDF4, SEL1L3, SELENBP1, SELENOP, SELL, SELP, SEMA4B, SEMA6D, SEMA7A, SERPINA1, SERPINA11, SERPINA5, SERPINA7, SERPINB1, SERPINB12, SERPINC1, SERPIND1, SERPINE1, SERPINF1, SERPINF2, SERPING1, SFTPD, SGSH, SH3BGRL3, SLC38A10, SLC3A2, SLC4A1, SLPI, SMPD1, SNCG, SOD1, SOD3, SORD, SORT1, SPARC, SPARCL1, SPINK1, SPINK4, SPINK5, SPINK9, SPON1, SPP1, SPP2, SPTA1, SPTB, SRGN, ST13, STAB1, STC2, STOM, SUMF1, SUMO2, SUSD5, SVEP1, TAGLN, TAGLN2, TALDO1, TCN1, TEK, TF, TFF3, TFG, TFRC, TG, TGFBI, TGFBR3, THBS1, THBS3, THBS4, THSD1, THY1, TIE1, TIMD4, TIMP1, TIMP2, TIMP3, TKFC, TKT, TLN1, TMEM132A, TMEM132C, TMSB10, TMSB4X, TNC, TNFRSF1A, TNFRSF21, TNXB, TPI1, TPM4, TPP1, TREML1, TSTD1, TTR, TUBA1B, TUBB1, TUBB2B, TWSG1, TXN, TXNDC17, UBC, UBE2NL, UBE2V1, UCMA, UGP2, VASN, VASP, VAT1, VCAM1, VCAN, VCL, VCP, VIM, VMO1, VNN1, VSIG4, VTN, VWCE, VWF, WARS1, WDR1, WFDC2, WFIKKN2, YWHAB, YWHAG, YWHAH, YWHAQ, YWHAZ
Column: elife-97830-supp4.xlsx-12hhighlow-Gene

Genes (853): A1BG, A2M, ABI3BP, ACAN, ACAT2, ACE, ACO1, ACP5, ACTC1, ACTG1, ACTN4, ACTR2, ACTR3, ACY1, ADAM12, ADAM15, ADAMDEC1, ADAMTS1, ADAMTS12, ADAMTS13, ADAMTS2, ADAMTS4, ADAMTSL2, ADAMTSL4, ADGRA2, ADGRE5, ADGRF5, ADGRG2, ADGRG6, ADGRL4, ADH5, ADIPOQ, ADIRF, AFM, AFP, AGA, AGRN, AGT, AHCY, AHSG, AHSP, AKR1A1, AKR1B1, ALAD, ALB, ALCAM, ALDH1A1, ALDH9A1, ALDOA, ALDOB, ALPL, AMBN, AMBP, ANG, ANGPTL3, ANGPTL4, ANGPTL6, ANGPTL8, ANK1, ANPEP, ANTXR1, ANXA1, ANXA2, APCS, APEH, APIP, APLP1, APMAP, APOA1, APOA2, APOA4, APOB, APOC2, APOC3, APOD, APOE, APOF, APOH, APOM, APP, ARF1, ARHGDIA, ARMH4, ARPC1B, ARPC2, ARPC4, ARSG, ART3, ASPN, ASRGL1, ATP6AP1, ATP6V1B2, AXL, AZGP1, B2M, B3GNT2, B3GNT7, B4GALT1, B4GAT1, BASP1, BCAM, BCAT2, BDH2, BHMT, BLMH, BLVRB, BOC, BPGM, BPIFA1, BSG, BTD, C1QA, C1QB, C1QC, C1QTNF3, C2, C3, C4A, C4BPA, C4BPB, C5, C6, C7, C8A, C8B, C8G, C9, CA1, CA2, CACNA2D1, CADM1, CALM3, CALR, CAP1, CAPN1, CAPN2, CAPNS1, CAPZA2, CAT, CCDC80, CCER2, CCL14, CCL16, CCL2, CCN2, CCN3, CD109, CD14, CD248, CD276, CD300LG, CD44, CD55, CD59, CD5L, CD86, CD93, CDC42, CDH1, CDH11, CDH13, CDH15, CDH16, CDH17, CDH2, CDH3, CDH5, CDH6, CDON, CDSN, CEL, CFAP99, CFB, CFD, CFH, CFI, CFL1, CFP, CGREF1, CHAD, CHGA, CHGB, CHI3L1, CHL1, CHRDL1, CHRDL2, CHST3, CILP, CILP2, CKM, CLCA1, CLEC11A, CLEC14A, CLEC3B, CLIC1, CLSTN1, CLU, CNDP2, CNMD, CNTFR, CNTN1, CNTN3, CNTN4, COCH, COL10A1, COL11A1, COL11A2, COL12A1, COL14A1, COL15A1, COL16A1, COL18A1, COL1A1, COL1A2, COL21A1, COL2A1, COL3A1, COL4A2, COL5A1, COL5A2, COL5A3, COL6A1, COL6A2, COL6A3, COL6A6, COL9A1, COL9A2, COL9A3, COLEC10, COLEC11, COLEC12, COMP, CORO1A, CP, CPB2, CPN1, CPN2, CPS1, CREG1, CRISP3, CRK, CRNN, CRP, CRTAC1, CRYAB, CRYZ, CSF1, CSF1R, CSF3, CSPG4, CST3, CST6, CTHRC1, CTRB2, CTSA, CTSB, CTSC, CTSD, CTSL, CTSZ, CUTA, CXCL16, CXCL9, CYB5A, CYCS, CYTL1, DAG1, DBI, DCN, DDAH1, DDAH2, DEFB1, DKK3, DLD, DLK1, DMBT1, DMKN, DMTN, DNAH5, DPEP2, DPP3, DPP4, DPT, DPYS, DSC1, DSC2, DSG2, DSPP, DYNLL2, ECM1, EEF1A1, EEF1D, EEF1G, EEF2, EFEMP1, EFEMP2, EFNA1, EFNB1, EGFR, EHD3, EIF5A, ELANE, ELN, EMILIN2, EMILIN3, ENAM, ENO1, ENPP2, EPB42, EPHA4, EPHB4, ERAP1, ESAM, EXT1, EXT2, EXTL2, EZR, F10, F11, F12, F13A1, F13B, F2, F5, F7, F8, F9, FABP5, FAH, FAM3C, FAP, FBLN1, FBLN2, FBLN5, FBLN7, FBN1, FBN2, FBP1, FCGBP, FCGR3A, FCN1, FCN2, FERMT3, FETUB, FGA, FGB, FGF21, FGFR1, FGG, FGL1, FGL2, FKBP1A, FLNA, FLT4, FMOD, FN1, FNDC1, FOLR1, FSCN1, FSTL1, FSTL3, FUCA2, GALNT10, GALNT5, GALNT7, GANAB, GAPDH, GAS6, GC, GDF2, GDI1, GDI2, GFRA2, GGT1, GLIPR2, GLO1, GNAS, GNPDA2, GNPTG, GOLIM4, GOLM1, GOLM2, GOT2, GP1BA, GPC1, GPI, GPLD1, GPX1, GPX3, GRHPR, GRN, GSN, GSS, GSTO1, GSTP1, GUSB, H2AJ, H3C6, H6PD, HABP2, HAPLN1, HBB, HBZ, HEBP1, HGFAC, HINT1, HMCN2, HMOX1, HNRNPK, HP, HPRT1, HPX, HRG, HSP90AA1, HSP90AB1, HSP90B1, HSPA1A, HSPA5, HSPA8, HSPB1, HSPD1, HSPE1, HSPG2, HYOU1, IBSP, ICAM1, ICAM2, ICOSLG, IDH1, IDS, IFI30, IGDCC4, IGF1, IGF2, IGF2R, IGFBP1, IGFBP2, IGFBP3, IGFBP4, IGFBP5, IGFBP6, IGFBP7, IGSF1, IL18BP, IL1R2, IL1RAP, IL1RN, IL6ST, ILF3, IMPA1, ISLR, ISYNA1, ITGA2, ITGA5, ITGB1, ITGB3, ITIH1, ITIH2, ITIH3, ITIH4, ITIH5, IVL, JAG1, JCHAIN, KAZALD1, KCTD12, KIT, KLKB1, KNG1, KPNB1, KRT1, KRT10, KRT14, KRT18, KRT2, KRT3, KRT5, KRT7, KRT75, KRT77, KRTDAP, LALBA, LAMA2, LAMB1, LAMC1, LAMP1, LAP3, LBP, LCAT, LCN15, LCN2, LCP1, LDHA, LDHB, LDLR, LECT2, LFNG, LGALS1, LGALS3, LGALS3BP, LGMN, LIPC, LIPG, LMAN1, LMAN2, LOX, LOXL1, LPL, LRRFIP1, LSAMP, LTA4H, LTBP1, LTBP2, LTBP4, LTF, LUM, LY6D, LY6G6C, LYPD3, LYVE1, MADCAM1, MAN1C1, MAN2A1, MAN2B1, MARCKS, MASP1, MASP2, MB, MCAM, MDH1, MDK, ME1, MEGF10, MEGF6, MEGF8, MEP1B, MERTK, MET, MFAP2, MFAP4, MFAP5, MGAM, MGAT1, MGAT2, MGP, MIF, MMP2, MMP9, MMRN1, MMRN2, MPZL1, MRC1, MRC2, MSMB, MSN, MST1, MSTN, MUC4, MXRA8, MYH11, MYL1, MYL6, MYOC, NBL1, NCAM1, NCAM2, NECTIN1, NECTIN2, NELL2, NENF, NEO1, NHERF1, NID1, NID2, NME2, NOTCH1, NOTCH2, NOTCH3, NPC2, NQO2, NRCAM, NRP1, NRP2, NTRK2, NTRK3, NUCB1, OAF, OGN, OIT3, OLFM1, OLFM2, OLFML2B, OLFML3, OMD, ORM1, OSMR, OTC, P4HA1, P4HB, PAM, PAPLN, PARK7, PCBP3, PCDH1, PCDH12, PCDH18, PCDHGA4, PCMT1, PCOLCE, PCSK1N, PCSK9, PDGFRA, PDGFRB, PDIA3, PDIA4, PEAR1, PEBP1, PECAM1, PEPD, PFN1, PGAM1, PGD, PGK1, PGLS, PGLYRP1, PGLYRP2, PGM1, PGM2, PHGDH, PHYKPL, PI16, PIK3IP1, PKD1, PKM, PLA1A, PLA2G7, PLD3, PLG, PLIN5, PLOD1, PLOD3, PLTP, PLVAP, PLXDC1, PLXDC2, PLXNB1, PLXND1, PODXL, POFUT2, PON1, POSTN, PPBP, PPIA, PPIB, PPIC, PPM1F, PRDX1, PRDX2, PRDX3, PRDX4, PRDX6, PRG4, PRKCSH, PROC, PROCR, PROS1, PRTN3, PSAP, PSAT1, PSMA1, PSMA2, PSMA3, PSMA4, PSMA5, PSMA6, PSMA7, PSMB1, PSMB4, PSMB6, PSMB7, PTGDS, PTK7, PTN, PTPRF, PTPRG, PTPRJ, PTPRM, PTPRS, PTPRZ1, PTS, PTX3, PXDN, PYGL, PZP, QDPR, QSOX1, QSOX2, RAC2, RAN, RANBP1, RBP4, RCN1, RCN3, RECK, REG3G, RELN, RETN, RGN, RIDA, RNASE4, RNH1, ROBO1, ROBO4, RPIA, RTN4RL2, S100A11, S100A12, S100A9, S100G, SAA4, SBSN, SCG3, SCIN, SCRG1, SDC4, SDF4, SEL1L3, SELENBP1, SELENOP, SELL, SELP, SEMA4B, SEMA6D, SEMA7A, SERPINA1, SERPINA11, SERPINA5, SERPINA7, SERPINB1, SERPINB12, SERPINC1, SERPIND1, SERPINE1, SERPINF1, SERPINF2, SERPING1, SFTPD, SGSH, SH3BGRL3, SLC38A10, SLC3A2, SLC4A1, SLPI, SMPD1, SNCG, SOD1, SOD3, SORD, SORT1, SPARC, SPARCL1, SPINK1, SPINK4, SPINK5, SPINK9, SPON1, SPP1, SPP2, SPTA1, SPTB, SRGN, ST13, STAB1, STC2, STOM, SUMF1, SUMO2, SUSD5, SVEP1, TAGLN, TAGLN2, TALDO1, TCN1, TEK, TF, TFF3, TFG, TFRC, TG, TGFBI, TGFBR3, THBS1, THBS3, THBS4, THSD1, THY1, TIE1, TIMD4, TIMP1, TIMP2, TIMP3, TKFC, TKT, TLN1, TMEM132A, TMEM132C, TMSB10, TMSB4X, TNC, TNFRSF1A, TNFRSF21, TNN, TNXB, TPI1, TPM4, TPP1, TREML1, TSTD1, TTR, TUBA1B, TUBB1, TUBB2B, TWSG1, TXN, TXNDC17, UBC, UBE2NL, UBE2V1, UCMA, UGP2, VASN, VASP, VAT1, VCAM1, VCAN, VCL, VCP, VIM, VMO1, VNN1, VSIG4, VTN, VWCE, VWF, WARS1, WDR1, WFDC2, WFIKKN2, YWHAB, YWHAG, YWHAH, YWHAQ, YWHAZ
Column: elife-97830-supp4.xlsx-22hhighvslow-Gene

Paper: PMC11850001 (part 3 of 3)
